Paper: PMC7854659 (part 1 of 2)
Gene lists read by software from the paper's tables and supplementary files (Rummagene). Names were converted to human gene symbols, whatever the organism studied; row order is not kept.

Column: 41598_2021_82156_MOESM5_ESM.xlsx-Tab1-Unnamed_1
Caption: a significant network with 992 nodes and 105,449 interactions (r >|0.9|) was retrieved (Table **S4**)  Supplementary Table
Genes (1019): GRAP2 PRDM5 SPMAP2 THAP5 CAPN11 GBP6 NR4A3 CASKIN2 RTN1 TSHZ1 ALDH1L1 TFAP2B F12 LY6G6D FEZF1 MFAP5 BATF2 ACTC1 HINFP GDF2 WNK4 GATA1 PBLD FGA SLC5A9 RIMS4 MYOZ2 TREML2 C4A HPX ADM2 NR1I2 SLC10A5 FOXM1 OSTN C8B APOC2 TSHZ2 CEP131 PFKFB1 AK1 GTF2IRD1 NME4 RBP5 CXXC1 ZHX3 ATP8B3 TFB1M SLC4A10 CFAP119 IGSF23 ABCA3 RGS18 PLEK NAGS TBX10 OLIG1 FCER1G MEIS2 GPR12 SRRM4 RBM3 GRM4 TPM1 TM4SF5 HSPB2 EVL HKDC1 SCRT1 YY1 ASCC2 SGK2 MEI1 MEOX2 OTOR KLKB1 ADAMTSL4 GPR22 SPTA1 LY6H CPS1 ZNF572 CARS2 CPLX2 ACSM5 A1BG ZNF786 SLC23A1 TNNC1 GIPC2 RASGRF1 FGFBP3 KLF7 GATA5 RFXANK SEZ6 GLB1L3 TM4SF4 GP1BA TONSL PLVAP SLN GSC BACH2 ZNFX1 TFE3 MYBPC1 PGLYRP2 TLCD3B ZIC2 HSF2 CFD OTX2 TRIM55 BAIAP2L2 PLA2G12B HOXA10 ZNF268 MYOD1 VTN MAP1LC3A RSPH10B KCTD4 NAPA ZNF787 ZNF276 POU3F2 ALX3 DDX41 STMN2 MYT1 GSTA1 NDUFAF3 SLC13A4 ASPSCR1 ELF5 KLF12 KCNQ2 TNNI2 MYOZ3 ZNF382 UGT1A1 CCDC159 INSM1 NEUROG1 SREBF2 GRHL1 ACAN SFTPB CHRNA1 HDAC10 KLB CD300H RELB IYD IGSF8 MAP3K15 SLC16A11 ZNF467 CORO2A NOBOX CIC HOXD13 ZNF697 PURA HSPA1A MAPK8IP2 SMYD1 CXCL14 TBX4 CCR3 TAX1BP1 MGAM AKR1D1 GCGR ZFP36 NFYC APOC4 ZBTB21 SPN KRT15 GABPA ZNF383 SERPINA1 JSRP1 NTRK1 ZNF81 MPL F10 SRRM3 IGFBP1 DIRAS1 MT1A TREH HABP2 RFX7 DLX3 CAMTA2 NRXN1 AGT PRDM16 RAPSN ASCL2 TPRA1 AKAP8L HOXC8 TBX5 LECT2 HMX1 IRF2 TCF7 DRAXIN SPDYC GRHL3 CHIA NTN5 ALAS2 AFP KYNU TCF7L1 CKM PHB1 ZNF446 ADCYAP1 ZNF641 MZF1 PLG STAB2 CHRNG GLYAT SMCO3 TUBB1 GATA6 PNPLA6 SLC2A4RG CAMSAP3 MYF5 ENO2 GJB1 PLA2G1B NFXL1 ITGB6 ARHGAP36 CHGB SLC10A1 SCNM1 TCF25 NHLH2 SLC23A3 ZNF500 ZBTB16 SLC17A3 KLHL31 ZNF385B GBA3 HPN PRR22 ZNF521 FOXP4 VAT1L CYP11A1 CLASP2 ZNF484 ZNF408 ETV3 HGD HOXA11 DPYSL3 MAPT THRB ZNF580 GON4L MPO PROZ ETV1 LHX5 SLC22A14 GSTA2 MYL9 ZNF75D SLC12A5 ERLN MRPL40 AEBP2 KEL ARG1 HOXC5 ZNF414 SCG2 PAWR MYL11 TMEM179 IL12RB1 NKX2-2 ACTA1 PLIN5 BRD2 SLFN14 GRIK3 ZNF16 IKZF1 TNMD PQBP1 NFATC2 DACH1 ASGR1 NDUFS8 CAMP ASPHD1 DNM1 DZIP1 C8A PALM3 ID1 KCNJ9 ANKRD35 E2F7 KCNE5 IDO2 TCEA3 TP53 ABCC2 ZNF569 ITIH3 SERPIND1 RRP1B CPA1 CAPN8 HIC2 GYPA NEFM HBP1 ID2 APOL3 CPN2 MYBL1 LHX1 CDH16 MFAP2 FOXB1 GYPB OLFM1 VSTM2B C5 PLAC9 SNAI1 SOX9 TREM2 TREX1 IKZF5 NEUROD2 GYS2 UNC5A PIAS4 LYL1 F11 APOH ZNF628 PTPRCAP C1QTNF12 GPS2 MTFP1 HAL MUSK MCOLN2 AGXT2 ETV6 CENPS RAB6B CD74 RHAG TMEM88 MEF2D NKX2-1 ELF3 AP3B2 THAP4 TMEM150B HIF1A AOC1 AQP8 PPP1R3A TMEM119 HSD3B1 S100G ACTG2 F2RL3 BGLAP GLIS2 ASGR2 PLXNA4 LBP LRG1 PAK5 DNAJC6 ZGPAT ZNF502 ZNF84 HSD17B2 HES4 IFFO1 CDC42EP1 PBX3 ZNF444 ARID3B NR2F2 YJU2B ST18 ATP1B4 IFITM5 HSD17B14 ZNF568 DHRS7B GATA4 LCN2 ZIC4 CROCC H2BC21 WDHD1 CLVS2 ACSM3 ZNF280B ZNF527 LIPC THBS2 FOXN3 UPB1 ZNF713 HOGA1 CDC42EP5 NR4A1 AGXT E2F4 JDP2 SEPTIN4 SMTN ZNF19 APOC3 MKX RABEP2 CYP4F2 MOXD1 POU3F3 PAX6 SLC17A2 HOXD4 NSG2 GGT5 NMRAL1 DNAJC2 NR2E1 MYL6B NHERF2 SERPINA7 SUSD2 ZHX1 NEUROD6 IL17RC MIOX COL17A1 IGSF5 CD47 MYRF ZNF341 CNOT12 CCHCR1 CCRL2 ITIH2 TBX15 TXLNB CELF5 QRICH2 EDNRA ASB2 MEOX1 SLC51B RAD52 TBR1 CMTM7 ZNF326 RETN DLX4 PLCD1 HOXC6 ISLR2 BMAL1 MARCO RELL2 ANGPTL3 TMEM72 ZNF142 ECEL1 PKN1 TBX2 FEZF2 SST ZBTB47 PAX1 P2RX3 NR5A1 COL8A1 NFIC HP ZNF423 AFM H2BC11 CELF3 FBXW5 INA TAC1 LMO3 ABCA4 MYH3 TDO2 CIAO3 KRT4 STMN3 KIF5C MSC OLFML2A ZNF420 TRIM58 MYBPH ELAVL4 HMGCS2 KHSRP HPD NEFL SULT1C4 RELA TNNT2 NOP2 ZNF507 IRF3 TMPRSS6 ZSCAN29 ZNF317 SSX5 SYNPO2L PIK3C2G YBX3 TBC1D10C F9 PRODH2 TSKS MFAP4 GFI1B HSPB3 CREBRF FOXB2 SERPINB6 DAO ATP1A3 SSC5D PAX8 ZKSCAN2 KRT17 MYPN GAD1 LMOD3 RFX5 CPB2 AGER NRF1 MAP3K7CL TNFAIP6 CLDN4 ARNT SNAI2 REST OSR2 MYL1 FOXO6 S100A9 NAALADL1 MYL2 TMEM132C SYT5 NFYB ZNF277 NFIA PAX2 AHSG ZDHHC22 F7 ZNF622 FGG HEYL SPIC SUGP1 CD22 TOP1MT GLT8D2 ACMSD COX6A2 HSF1 KCNC1 SLC75A1 KNG1 PRSS57 ZNF503 GRIN1 FETUB ADAM11 SLC32A1 ENTPD8 ZFP36L1 PRDM6 BCL6B TNNI1 ISL2 IL20RA CSRP3 HSF5 SLC17A6 TMEM184A ECM1 WNT7A IRF7 MYCBPAP SREBF1 PBX4 CCN3 F5 ZNF394 ZNF395 SEZ6L2 MGA FAM193B RAD21L1 NRN1 MLXIPL MT1E GATAD2A CD8B CASQ2 TRPV1 ADAM33 SPOCK2 FOXN4 CHRND TRIM54 OSM DKK2 DBX2 HSF4 KRT8 ZNF691 HOXD10 IRF6 UNCX GLTPD2 ZNF32 SERPINA10 KLF11 EOMES S100A8 SLC1A6 MAST1 GABBR2 KERA THAP9 P2RX1 RHBDD3 CIDEC RXRG TNNT1 MAPK10 CREB3L3 HOXA6 KLF4 ZBTB35 E2F1 RABL6 HRG HOXD11 VEGFB DEDD2 REPIN1 SGCG LHX3 DCP1B ALB ZNF404 APOA2 LBX2 HAO2 DRD2 DNER SMPD3 YBX2 CCDC107 MT2A CYP8B1 PHYKPL SLC22A9 COL6A1 SP5 USF2 MS4A7 FAP G6PC3 ZNF454 KMO SCN10A NEUROG2 ETS2 PPP1R35 ZNF367 ATOH8 HES5 DMRTA2 CHST13 CORO6 RIMS2 ALG3 MAN2B1 RCE1 SOX15 MSX2 SNCG ITIH1 ZXDC VXN ZBTB32 PITX3 MYOG MYL3 FOXG1 RARB ACE2 FAM229A PUS1 ZBTB7C TEAD2 FGF13 KRT19 EBF4 L1CAM PLEKHG6 S100A12 LTBR NR1H4 FAM181A PPARA SERPINA11 MASP2 ELK3 FABP1 SLC67A1 CAV3 ZFP69 BHLHE41 CRLF1 KRT5 NFE2L3 KIF1A PGAM2 PITX2 ERF SSRP1 SLC5A4 ZNF516 STAT5A MAP1B KLF1 JPH3 TMC4 HAMP GDF5 ZNF419 CD27 GMPPA TWIST1 CLEC1B PLPPR2 GABRG2 ACTA2 CEBPE PKN3 GLUD1 KRTCAP2 FYRD1 MZT2B ZNF397 GAP43 HES2 UNC79 GBX2 PRPH ASCL1 MYL4 GBP4 ZNF358 FOXS1 COPZ2 HSPA12A PPIL2 PPP2R2C INHBE SNRNP70 FMO3 TNNC2 HAAO MYSM1 OXT CSRNP1 SERPINA6 CEBPG NR1H2 STMN4 GDPD2 SRPK3 ZNF639 NR1H3 HOXC11 ANPEP CIRSR ZNF384 ZNF184 CDKN1A HMGB2 ADTRP ERG HNF1A JAKMIP1 RFX4 ROS1 IRX6 LY6G5B MARCHF4 RTP5 MYOT KIF5A RCOR3 HOXD8 HNF1B CLVS1 DISP2 ICAM5 SALL3 BARHL2 APOA4 NR0B2 WFDC2 TRIM10 MOSPD3 BARHL1 CYP4A11 DPT ALDH8A1 LTBP2 FREM1 PORCN CIZ1 SMAD4 TNNT3 AADAC SLC2A2 LSP1 PCSK1N PRR5 NPAS1 NCAN SPP2 WDR97 PRR32 TBX6 HOXC13 TUBB3 E4F1 GNAO1 CD209 RCN1 TF GIMAP4 TMPRSS4 MYEF2 PHOX2A FSTL5 THAP11 SIX1 SLC38A3 CYB561A3 SOAT2 NEUROD1 CCER2 SLC22A7 THRA KCNN4 ZNF219 SLC17A1 IRF8 VDR GPR26 LHX6 STAP1 CTRC PRR14 CLEC4F SOX6 ZNF175 TEAD3 XRCC3 CBLN1 AGMAT ZNF207 SCN7A TREML1 OXER1 FOXA3 MYL7 FXYD4 NR3C1 ELAVL3 ART4 ARID4A URAD GC DPYS GP9 ABCA2 MBD1 RAB17 DHRS11 SEC14L4 HOXA4 ZNF793 USE1 APOB SLCO1B3 SREK1 ARID2 SCX FCGR2A SYNGR3 PTPRR SMARCA1 EBF1 THOC2 GOLT1A HNF4A CLASRP EEF1A2 WFIKKN2 PRRX1 SMPD2 ASIC1 TEF LTF SIX3 ZNF76 OTC OLFM3 CNTN1 RBMX2 BLK SNAI3 DUOX2 IKZF2 FAAH NDRG4 BHMT TNFRSF4 OTP PATZ1 APCDD1 VSTM2A NXF1 FARP2 ELAVL2 OTX1 CNTN2 LY6G6F CKB P4HA3 F13B SERPINF2 KREMEN2 VNN1 CARD11 CCDC42 MICALL2 TGIF1 FTCD NUPR1 WNT11 CCL16 HOXC10 DTNB TMEM140 MYH15 CNBP KCNK10 FZD10 PAX9 B3GNT8 NFKB2 CDH15 CABP2 TCF21 ICAM4 UNC45B PITX1 CDIP1 SMPX ETNPPL MAEL ZBTB33 PTPN7 THAP6 TFCP2 MSX1 SYP LIN7B KRT222 GLRA2 GP1BB NR1D2

Column: 41598_2021_82156_MOESM5_ESM.xlsx-Tab2-Unnamed_2
Caption: a significant network with 992 nodes and 105,449 interactions (r >|0.9|) was retrieved (Table **S4**)  Supplementary Table
Genes (832): TNNT2 PKN1 F13B KLF4 KRT222 ASGR2 SERPINA6 BARHL2 IKZF1 SYP ADM2 MSC KLF1 RBP5 HAMP BGLAP SOX9 CRLF1 CCRL2 ASCL1 ZNF420 ADAM11 TONSL ZNF414 CORO2A HSD17B14 OLFML2A INA MYSM1 FOXA3 SLC17A3 KEL REPIN1 KCNQ2 GPR12 ZNF484 RRP1B ZNF395 STAB2 APOB TFB1M NMRAL1 MYOT SRRM4 TPRA1 MUSK TRIM54 SOX15 ABCA4 TBX5 IGFBP1 EEF1A2 MT1E GRIN1 NDUFAF3 RCOR3 TP53 NFKB2 GATA4 RCE1 HES4 OLIG1 TFCP2 C5 CCER2 HP SLCO1B3 SOAT2 VSTM2A CLVS2 ZNF423 JAKMIP1 MYPN LSP1 ERG F10 FTCD TM4SF4 ATP1B4 AFM MYOZ2 RFXANK ARID2 MYBPC1 MFAP5 ZNF397 TREML1 NFXL1 PBX3 KIF5C PPP1R35 CPB2 ZNF516 CLEC4F PPARA NHERF2 ADAM33 SLC17A6 LBP LBX2 CDKN1A ZNF569 ITIH1 VTN ZNF408 CCDC42 FBXW5 PROZ BATF2 UNC45B SLC10A1 GCGR ADAMTSL4 FAM193B NEUROG2 ELAVL3 GRAP2 TNFAIP6 PFKFB1 VNN1 UNCX WNK4 ABCA2 BAIAP2L2 IRF6 ARID3B CDC42EP1 REST POU3F3 MEIS2 MAPK10 C8A F7 SUSD2 TF ITIH2 E2F1 ELAVL2 HPD GYS2 GLRA2 GDF5 SLC22A7 MARCO CXCL14 CLEC1B PQBP1 NR5A1 CCL16 KCNE5 SPOCK2 APOC2 PLPPR2 TREX1 ASPHD1 F12 TMEM72 GP9 GYPA PORCN CAV3 S100A8 THAP9 MAP1LC3A ZNF787 SLC4A10 ALX3 MYL11 E4F1 NRN1 CXXC1 RXRG ANPEP TGIF1 RAB17 GSTA2 FETUB IRF8 HPN ZIC4 RAD21L1 PLVAP S100A12 HOXD8 LMOD3 GATA1 CD22 ALDH8A1 SFTPB TAC1 HNF1A GLUD1 IGSF8 RAPSN NFE2L3 MPO NR2E1 PGLYRP2 CYP4A11 FAM181A SLC67A1 NUPR1 GDF2 KLF12 IL12RB1 MYL2 RIMS4 RGS18 TMPRSS4 GABRG2 LMO3 NR1H4 ANGPTL3 NEUROG1 EVL LY6G6D TMPRSS6 DKK2 HOXC11 DMRTA2 USF2 GRM4 GBP4 THBS2 TRIM55 ANKRD35 MASP2 MAP3K15 FOXG1 SGCG COL17A1 DPYS NEFL SNRNP70 PKN3 PAX9 ENTPD8 CPS1 GGT5 ASCC2 HOXD4 RABL6 PRRX1 ELF3 AP3B2 PUS1 MYL4 CNTN1 FCER1G HEYL ERLN ACMSD ALAS2 SPP2 URAD ECM1 PITX1 ZNF84 IGSF23 TNFRSF4 HPX SSX5 NFATC2 OSR2 KLF7 KCNN4 JSRP1 FZD10 PLA2G12B TMEM184A CENPS CCHCR1 GLTPD2 TPM1 TOP1MT KRT8 MYL9 RIMS2 MAP1B KLHL31 SPDYC PTPRCAP MGAM STMN4 RHBDD3 TDO2 BACH2 MSX1 FGF13 OLFM1 BHMT LECT2 IL20RA FOXN4 CHRNG CSRP3 ZNF454 ETNPPL FREM1 SMTN LIPC CDH15 CORO6 KRT5 TCF25 HGD MYF5 IGSF5 TBX4 SIX3 MYH15 HSF1 HOXA4 SMAD4 PAX2 PLA2G1B FEZF1 GLYAT HNF1B FGA MYBL1 COL8A1 RTP5 SEC14L4 HOXC8 CHIA SEZ6 EBF4 FSTL5 ATP8B3 AGXT APOC3 SPTA1 HSPB3 ELK3 HSD3B1 TNNC1 CHST13 AGXT2 PNPLA6 ARG1 GC RFX7 JPH3 GLT8D2 VAT1L WFIKKN2 S100A9 ZBTB47 IYD ZBTB32 VSTM2B CAPN8 ZNF207 UNC5A ATOH8 TBR1 CHRND SPIC ACAN HSPA12A KRT15 GPR22 MAPK8IP2 THAP4 FAAH ZNF142 PHYKPL MEI1 RASGRF1 HNF4A CD300H SSRP1 ISLR2 SLC5A4 NDUFS8 HOXA10 STAP1 OXER1 PLG INSM1 CIZ1 HAO2 ADTRP PAX6 SYT5 GAP43 TREM2 NXF1 PAX1 SLC1A6 DZIP1 GIMAP4 ZNF184 NSG2 KREMEN2 CARD11 TXLNB CAMSAP3 GATAD2A CYB561A3 CELF3 CMTM7 SGK2 ZIC2 ZNF317 RTN1 PATZ1 TNNT1 NEUROD6 ARID4A MYBPH NR4A1 RBMX2 HMGCS2 MAST1 LCN2 SLC23A3 FMO3 NAGS GPS2 SOX6 AGT MT2A HOXD11 STAT5A TBX2 INHBE C1QTNF12 TM4SF5 P4HA3 CNBP ELAVL4 ZNF697 PPP2R2C CARS2 TEAD3 PRSS57 CHRNA1 FCGR2A ZFP36 F2RL3 PGAM2 IRF3 TMEM140 BARHL1 RARB DEDD2 ACSM3 MYL1 APOC4 HES5 UNC79 CAPN11 SMCO3 LHX5 GLB1L3 ETV3 WNT11 GOLT1A GPR26 GSTA1 KRT17 MYL3 CLDN4 MIOX PLAC9 CLASP2 E2F4 S100G GMPPA SLN NAPA SLC23A1 TNNI1 OTP TRIM58 GBX2 NEUROD2 ZNF383 SULT1C4 ZNF280B KIF1A AFP OXT CTRC RELA ICAM4 WNT7A MZT2B EOMES BHLHE41 NR3C1 HOXC5 TNMD SERPINA1 TMEM179 HSD17B2 UGT1A1 CD209 MFAP2 KYNU SALL3 PTPN7 APOA4 SLFN14 HIF1A LTBR PBLD GATA6 MYRF PRR5 ATP1A3 ZNF568 CCN3 ID1 PLEK KERA ACTA1 CNTN2 ZBTB33 APOA2 CLASRP ASCL2 DPYSL3 PTPRR CFD ZFP36L1 LHX1 AHSG PIK3C2G CSRNP1 G6PC3 GABBR2 CREB3L3 CASQ2 HAL FARP2 EDNRA TUBB3 TWIST1 PITX3 HSF2 APOH SERPINA10 ITGB6 ZNF382 CIAO3 MARCHF4 KNG1 CD27 MEOX1 H2BC21 WDR97 CD74 IL17RC PRODH2 PRR32 PALM3 GAD1 TNNI2 MPL BCL6B ACSM5 B3GNT8 OLFM3 GYPB IFFO1 FXYD4 DUOX2 CYP11A1 CPN2 RELL2 AGMAT GBP6 LTBP2 ADCYAP1 AEBP2 H2BC11 ITIH3 SERPINA11 SMPD3 TCEA3 HRG KRT19 HOXA11 NPAS1 DISP2 MAN2B1 LY6G6F TUBB1 KCTD4 SPN SCG2 STMN2 COPZ2 MCOLN2 GJB1 OTX1 NFIA NR1H2 NDRG4 ZHX1 ACE2 DDX41 TCF7L1 ECEL1 AKAP8L ZNF713 CKM FYRD1 ENO2 HSF4 ACTC1 CHGB ASIC1 MYEF2 ZNF503 AQP8 YBX3 MTFP1 FOXB1 OTC VXN SST KCNC1 MAP3K7CL LTF RHAG SLC38A3 PPIL2 SLC51B MOXD1 CEBPE F11 PHB1 FGFBP3 C8B ASGR1 HAAO ST18 MKX GRIK3 OSM SNAI2 TREML2 ZNF500 NRXN1 CAMP OTX2 SCX THRA ALDH1L1 A1BG MYH3 RAB6B FOXM1 ART4 ICAM5 ERF SERPINF2 ZGPAT GBA3 LRG1 PRR14 FEZF2 CEP131 DNER SMYD1 SYNGR3 F5 OTOR DHRS11 STMN3 LHX6 PLIN5 XRCC3 MOSPD3 SNAI1 CIDEC CBLN1 DLX3 GNAO1 SERPINB6 ROS1 ALB DIRAS1 JDP2 GP1BA CCR3 CYP8B1 TBX15 ABCC2 GFI1B SLC22A9 DRD2 RAD52 EBF1 SPMAP2 PLCD1 SEPTIN4 LY6H DACH1 ALG3 IDO2 HBP1 CCDC107 MEOX2 MYT1 USE1 NR1H3 NEUROD1 ACTA2 OSTN HSPB2 PAK5 ZNF521 TEAD2 ZNF641 SLC12A5 CLVS1 SMARCA1 RFX4 TBX10 AADAC NKX2-1 CELF5 DBX2 ZKSCAN2 SLC75A1 SIX1 ASPSCR1 DNM1 SLC2A2 KIF5A MLXIPL SERPINA7 UPB1 AKR1D1 SLC16A11 SMPX NCAN MYL6B HOXC6 MRPL40 BLK HABP2 FABP1 HOGA1 NR0B2 PPP1R3A SEZ6L2 NAALADL1 SLC5A9 TREH RETN ARHGAP36 DPT LYL1 CCDC159 TSKS COL6A1 MT1A KRTCAP2 SERPIND1 ZNFX1 NOP2 MYOD1 KLKB1 MICALL2 SLC17A2 F9 GSC FGG ASB2 FAP CDH16 HSPA1A SREBF1 SLC17A1 MYOZ3 GTF2IRD1 KMO DNAJC6 GATA5 NR1I2 CABP2 POU3F2 TBC1D10C SRRM3 COX6A2 TNNT3 AOC1 ZNF326 MYOG KCNJ9 ZDHHC22 MFAP4 TRIM10 SYNPO2L MAPT PCSK1N HOXC10 MS4A7 DRAXIN KCNK10 HKDC1 TLCD3B GIPC2 P2RX1 DAO ZNF32 SCRT1 YJU2B WFDC2 CD8B RABEP2 DHRS7B CYP4F2 TNNC2 FOXO6 L1CAM SLC32A1 TMEM119 IRF2 SLC22A14 TMEM150B KLB HOXD13 NHLH2 HOXD10 SUGP1

Column: 41598_2021_82156_MOESM5_ESM.xlsx-Tab2-Unnamed_3
Caption: a significant network with 992 nodes and 105,449 interactions (r >|0.9|) was retrieved (Table **S4**)  Supplementary Table
Genes (832): ASCC2 GLRA2 KLB ALX3 ACTA2 ACSM3 KMO RAB17 GDF2 GAP43 KCNJ9 FCGR2A IRF2 OXER1 HES2 S100A9 KLF4 COL17A1 APOH DUOX2 EBF1 RCOR3 TUBB1 PGLYRP2 APOA2 RASGRF1 CHST13 MSX2 VAT1L TFCP2 TMEM150B NRXN1 NFKB2 PRR22 C1QTNF12 ZNF713 MOSPD3 SLC2A4RG NAPA SNAI1 AGXT2 INHBE DNM1 MT1A MKX RHBDD3 SYP GFI1B GC TMEM140 GRAP2 GYS2 IGFBP1 ACMSD KCTD4 RBMX2 GYPB MFAP4 TM4SF5 TMEM88 GATAD2A APOA4 THRA CIRSR ZNF569 TXLNB SLC23A1 TCEA3 SOX6 NEUROD2 HOXA6 DRAXIN F10 FYRD1 PRR32 ACTC1 OXT STAP1 CDH16 SERPINF2 WNT11 BATF2 HOXA11 MARCHF4 CAV3 ABCC2 TBX2 HES4 TBC1D10C SCRT1 MLXIPL TDO2 UGT1A1 SULT1C4 IGSF8 IGSF23 DEDD2 STMN2 TNNT2 HPX SLC23A3 RFX4 WNK4 RTN1 MYL2 CHRND SLC12A5 APOC4 FSTL5 SFTPB ITGB6 CLASP2 DNAJC6 MYL11 MPL BLK TF GATA6 GJB1 CRLF1 RFX7 PPIL2 USF2 ZNF484 CLVS2 PGAM2 ENTPD8 PAX1 FAM181A HOXC10 STMN3 CDKN1A RARB OLFM3 SLC1A6 JPH3 LTBR THBS2 DPYSL3 RETN PORCN SLFN14 MIOX TNNT3 VSTM2B RABEP2 MEOX1 PATZ1 TMEM72 MYL1 LTF SIX3 GNAO1 RXRG PPARA ALAS2 FOXG1 AQP8 KRTCAP2 AOC1 ZNF395 COL6A1 SSX5 WFIKKN2 MZF1 CFD AP3B2 MICALL2 PPP1R3A MS4A7 LSP1 FCER1G KLF7 FREM1 CHIA CD300H NEUROD1 CXCL14 C8B SERPINA10 GABRG2 CXXC1 ART4 MYL3 CCER2 SNAI2 SLC17A2 KRT8 CIDEC SERPINA1 FBXW5 NPAS1 APOC3 ALDH1L1 ZHX1 CPS1 ZNF383 IRF7 HOXD4 RIMS2 NR2E1 FGFBP3 TM4SF4 GPR22 GGT5 GRIK3 ZNF382 PFKFB1 UNC5A ZNF568 EBF4 CHRNA1 PAX9 ABCA2 NDRG4 VTN ASB2 ALB E2F1 SMPX PTPN7 GAD1 GIPC2 SALL3 GABBR2 GSTA2 LECT2 LHX6 PNPLA6 POU3F2 NSG2 SOX15 DPT TMEM179 LHX5 GATA5 DIRAS1 MSC FAP TREM2 IL20RA MYPN TCF25 ZNF408 PCSK1N LBX2 SRRM4 MAPK10 ANGPTL3 MYOD1 AGT RELA KLKB1 HAAO FOXA3 MYBL1 TOP1MT CYP8B1 MAPT EDNRA THRB TFB1M IDO2 CAPN11 MEIS2 ABCA3 ZBTB32 MYF5 NHERF2 PTPRR VXN ZBTB7C NRN1 RTP5 ADTRP SGCG AHSG ZNF500 NEFL PLXNA4 NEFM ZNF317 ELAVL3 KERA ATP8B3 BHLHE41 MAP3K15 HRG RHAG OTX1 SLN ADM2 GDF5 CELF5 LY6H SLC22A7 TNMD AGXT SMAD4 GCGR OSTN CBLN1 C8A NOP2 FAM229A FARP2 CCDC159 CCHCR1 TNNI2 EEF1A2 SCX TONSL TMEM184A NEUROG1 CNBP HAO2 F12 RIMS4 CPLX2 ABCA4 GATA1 NEUROD6 ADAM33 CLVS1 NXF1 CYP11A1 HOXC6 JAKMIP1 GPS2 ZKSCAN2 ID1 ATP1A3 CHGB SMTN GP1BB SLC2A2 PKN3 HOXD11 CCL16 ZNF84 PTPRCAP HSPA12A FOXO6 ACE2 LTBP2 CPN2 ITIH1 CIAO3 HGD LHX1 F5 ZNF423 ELK3 ST18 HOXC5 HOXC11 IRF8 IYD TBX10 TMPRSS6 MAP3K7CL ICAM5 GLYAT VEGFB DAO COL8A1 LBP PLEK NAGS PRR14 SOX9 GP9 HMGCS2 MYEF2 GSC NR3C1 ZNF444 CTRC PUS1 HSPB3 HSD17B2 GPR12 ZNF521 ARID2 PQBP1 ATP1B4 JSRP1 HAMP ARG1 CCR3 CDC42EP5 RAD21L1 PROZ P4HA3 PHYKPL THAP9 VNN1 USE1 KLF1 MAP1B MYL6B DLX3 CCN3 ARHGAP36 CSRP3 A1BG KRT4 ZGPAT CAPN8 FAM193B H2BC11 HNF1A HSF1 SLC5A4 CARD11 SLC67A1 EOMES HABP2 ERLN ZNFX1 ZIC4 SPDYC SNRNP70 ADAM11 LY6G6F SLC10A1 TRIM54 KREMEN2 FGG BACH2 MUSK IFFO1 AEBP2 L1CAM CD27 BGLAP SLC22A14 FAAH ELF3 KYNU SERPINA11 DHRS11 ZBTB47 ZNF142 HES5 AADAC ZNF516 BCL6B KCNE5 MOXD1 LIPC BHMT PLA2G1B ZNF397 MTFP1 ALG3 CNTN2 RAB6B PLCD1 REST ATOH8 S100A12 OLIG1 LMOD3 ETV6 MEOX2 PLVAP SEZ6 DISP2 GATA4 TP53 PPP2R2C SPMAP2 DACH1 SPP2 FGA SLC51B NFATC2 CYP4A11 ZNF32 CDC42EP1 ELAVL4 GSTA1 PKN1 TBX4 GTF2IRD1 CLEC1B IRF3 ECEL1 TMEM119 AKAP8L RABL6 TWIST1 KIF1A S100G SGK2 MASP2 ITIH3 F9 FGF13 ELAVL2 RCE1 MYRF ASCL2 CCDC42 HP TRIM58 SCG2 CROCC KCNN4 CORO2A SMPD3 IGSF5 SLC5A9 SLC17A6 AKR1D1 ZFP36L1 SUSD2 SLC38A3 SMARCA1 SIX1 SPOCK2 MYL9 HIF1A MYOG VSTM2A MCOLN2 SLC32A1 KCNC1 WFDC2 ANKRD35 FABP1 SRRM3 PRR5 ZFP36 SERPINA6 ASPHD1 TREX1 MAST1 URAD SPN HOXD8 NR1H4 HSPA1A STAT5A PRODH2 SLC17A3 UPB1 TPRA1 RELL2 ZNF326 KEL TNNC2 CABP2 NR1H3 PAX6 CDH15 UNC79 OLFML2A E4F1 TRIM55 APOC2 NEUROG2 GOLT1A ROS1 MEI1 TAC1 TREML2 ZIC2 MFAP2 TNFRSF4 HSD17B14 MT2A PPP1R35 SLC4A10 CKM ZNF268 ASGR2 GMPPA ASIC1 PITX3 GLT8D2 SYT5 AFM CLDN4 NDUFS8 NMRAL1 IRF6 PIK3C2G TRPV1 DRD2 STMN4 PITX1 CAMP SPIC ZNF207 MYH15 TNFAIP6 S100A8 F11 PRRX1 TREML1 SLC16A11 CNTN1 PLG RBP5 ZNF420 ZBTB33 GBP6 SLCO1B3 NCAN CD209 CCDC107 MYOZ2 MYSM1 HPD SYNPO2L DCP1B SPTA1 B3GNT8 GBX2 ZNF787 ETNPPL STAB2 CASQ2 HOXA10 ZNF641 GBA3 FOXM1 NTN5 FOXB1 RELB CLASRP NFIC CAMSAP3 KLHL31 GPR26 WNT7A RAPSN SLC22A9 DHRS7B XRCC3 ENO2 ZDHHC22 MZT2B HSF2 NDUFAF3 BARHL2 RGS18 ZNF697 CSRNP1 NHLH2 OTC ZNF454 GRIN1 GRM4 FXYD4 H2BC21 F7 SEPTIN4 HAL RRP1B ARID3B NR1H2 COX6A2 PLAC9 CEBPE ACSM5 GLTPD2 PRSS57 TRIM10 NAALADL1 TEAD3 MPO PLPPR2 TSKS TGIF1 CD74 HNF1B INSM1 TBR1 AFP OTP SREBF1 SLC75A1 FOXN4 NR0B2 UNC45B ERG BAIAP2L2 CREB3L3 KRT5 MSX1 TNNT1 TCF7L1 GLB1L3 ACAN SMCO3 DDX41 HKDC1 MYBPC1 ASGR1 ADCYAP1 SOAT2 DNER TFAP2B SSC5D KNG1 OSM HOGA1 SMYD1 ACTA1 PLIN5 KCNQ2 TUBB3 TNNI1 SERPINB6 ICAM4 TCF21 GBP4 CCRL2 NFXL1 FEZF2 CPB2 PHB1 KIF5A UNCX MT1E HOXC8 TLCD3B POU3F3 LY6G6D HSF4 CELF3 SERPIND1 PAK5 MYL7 DZIP1 INA IKZF1 MYOT SEC14L4 SLC17A1 CARS2 MYL4 SST THAP4 HPN DMRTA2 MAN2B1 SEZ6L2 HOXD10 ECM1 SERPINA7 ZNF503 KLF12 ZNF175 LRG1 ISLR2 MAPK8IP2 HNF4A ASPSCR1 OSR2 KIF5C CYB561A3 TBX5 ALDH8A1 MGAM MRPL40 CHRNG YJU2B C5 MYBPH OLFM1 FTCD PALM3 YBX3 GP1BA E2F4 COPZ2 CLEC4F G6PC3 KCNK10 ZNF358 LYL1 BARHL1 AGMAT ADAMTSL4 CYP4F2 GYPA PBLD P2RX1 ZNF184 MARCO REPIN1 DPYS KRT222 FMO3 FZD10 GLUD1 PBX3 IL12RB1 ASCL1 ETS2 SYNGR3 FETUB MYOZ3 APOB F2RL3 CFAP119 GIMAP4 MYT1 JDP2 FEZF1 IL17RC NR1I2 TBX15 OTX2 HSD3B1 PLA2G12B SUGP1 DKK2 LMO3 MYH3 ITIH2 ZNF280B NUPR1 LCN2 CD22 RAD52 TREH TNNC1

Column: 41598_2021_82156_MOESM5_ESM.xlsx-Tab3-Unnamed_1
Caption: a significant network with 992 nodes and 105,449 interactions (r >|0.9|) was retrieved (Table **S4**)  Supplementary Table
Genes (869): MT1A TRIM10 THRB ZNF503 ALDH1L1 HABP2 H2BC11 ITIH3 ASPSCR1 BHLHE41 RABL6 TBX4 MFAP5 RFX4 CHGB NUPR1 MOXD1 CKM LSP1 COL6A1 JDP2 MYPN FOXB1 FOXM1 DCP1B GATAD2A PTPRCAP CEP131 ITIH1 PHB1 TBX2 CCRL2 MYSM1 ROS1 NFIC ZNF521 E2F1 AKR1D1 ZNF142 NMRAL1 ZBTB32 DMRTA2 TMEM184A CCDC159 RAD52 ZNF32 HOXA10 THAP4 WDR97 PAX1 SERPINA10 MYBPC1 CROCC SPP2 VEGFB GRIK3 TAC1 LHX5 TBC1D10C MAP1B GLTPD2 NEUROG2 BACH2 THBS2 UGT1A1 PRRX1 CDKN1A MS4A7 CMTM7 MT2A ZKSCAN2 F2RL3 ZNF395 ABCC2 PLCD1 TM4SF5 ZIC2 CD74 SMAD4 YJU2B CIZ1 XRCC3 SNAI1 CCHCR1 CORO6 RCE1 ATOH8 SMYD1 HOXD8 BHMT PKN3 HSPB3 BLK TFAP2B TNNT2 TRIM58 SMPD3 SRRM3 KCNE5 ST18 SPMAP2 FABP1 GPR22 CLVS1 KLF4 GCGR INHBE NEFM ZNF326 STAB2 SPOCK2 CPN2 CD22 KCNN4 TFCP2 HSD3B1 HRG ZNFX1 NR1H3 APOH PTPN7 PLXNA4 GLUD1 COPZ2 TREML1 ECEL1 GDF5 ANGPTL3 LMOD3 HOXC10 OTOR SFTPB NAPA MSX1 PGAM2 NTN5 LTBR C8A HOXD13 RBP5 ZNF697 SST MZT2B CPS1 CPLX2 ZHX1 LHX6 IGSF8 CHRNG GLRA2 SLC5A4 CARS2 ELK3 RHAG PCSK1N FAP PAX2 GPR12 PUS1 SERPINA6 RIMS2 FOXO6 ZIC4 KRT15 NAALADL1 ACSM5 KRT222 SLC4A10 RTN1 SUGP1 ZNF84 KERA PNPLA6 TMEM150B CIDEC NFATC2 DRD2 KCNJ9 C1QTNF12 PLG CDC42EP1 VAT1L FSTL5 SLC5A9 DIRAS1 CCR3 CDC42EP5 CNBP MZF1 USF2 TREX1 GMPPA ABCA4 CAMSAP3 GSTA2 SGK2 MAP3K15 CLASRP EOMES FZD10 FGG ASCL1 MOSPD3 MYL7 CENPS F7 BATF2 RAPSN PLVAP TDO2 FAM193B SMTN CNTN2 TEAD3 GSC SERPIND1 TMEM140 GATA6 MYOG WFIKKN2 CHST13 JSRP1 THRA MYOZ3 DUOX2 TEAD2 MKX PAK5 NOP2 CAV3 OTC CTRC ZNF317 SEZ6L2 ACMSD TNNT1 KRT5 CORO2A ATP1A3 CD300H S100A9 SEPTIN4 S100G ZNF569 ZBTB7C IL12RB1 TCF7L1 LY6H NR1I2 ISLR2 MEOX1 KLF12 SPIC TMPRSS6 DDX41 MARCO PTPRR DKK2 FEZF1 USE1 PLPPR2 CD8B GRM4 F9 ABCA2 AP3B2 F13B NRN1 MYOD1 GRIN1 FAM181A ALAS2 CCDC42 CLVS2 RAD21L1 HOGA1 MARCHF4 ARID3B IRF2 CCL16 GTF2IRD1 FTCD RELA HPD KCNQ2 TCF21 AGMAT MEI1 ZNF516 HOXD4 GAD1 KRT19 NEUROD2 TRIM55 EDNRA JAKMIP1 BGLAP TMPRSS4 SLC2A4RG ZNF713 WFDC2 COL17A1 GATA1 ANPEP HOXC11 ZNF641 ZNF175 FYRD1 CHIA ZNF568 GBX2 MYT1 SLC10A1 HES4 MRPL40 PLIN5 ARHGAP36 AGXT2 MYL9 ZNF268 FOXG1 MYL1 CCDC107 ALDH8A1 MYOZ2 CLEC1B NKX2-1 SERPINF2 MIOX SMCO3 GIPC2 MAP1LC3A NHERF2 ZNF500 LMO3 DNAJC6 LTF KLF1 CASQ2 ETNPPL MYH15 MAN2B1 TNFRSF4 MAST1 AOC1 TWIST1 F12 TNFAIP6 L1CAM NRXN1 DNM1 HSF4 KIF1A CSRP3 MYL11 DPT RARB MAPK10 POU3F2 DHRS11 AGXT CREB3L3 GYS2 HOXD11 CD209 NR1H2 CRLF1 TM4SF4 MYBL1 TMEM179 HOXD10 ZNF383 UNC5A KRT17 KCTD4 OSM SLC51B RCOR3 HOXA11 HP APOB NFIA OTP ZNF454 MPL GP1BA FGF13 TNNI2 RELL2 ABCA3 SOX15 TOP1MT IFFO1 SLC22A14 OLFML2A BAIAP2L2 TNNI1 ACE2 ATP1B4 GLT8D2 LYL1 OSTN APOC2 RRP1B C5 SSRP1 APOA4 NR5A1 PLEK MAP3K7CL CEBPE SLC2A2 NR4A1 CYP11A1 CD27 ERG TNNC1 OLIG1 HES5 FMO3 KNG1 ZNF280B MT1E S100A8 SERPINA11 PAX6 SLC75A1 MYL2 ELF3 TMEM72 SLC67A1 UNC45B PRR14 SUSD2 ELAVL2 S100A12 HSPA12A TNNT3 PRSS57 CXCL14 ANKRD35 GDF2 SPN ACSM3 RHBDD3 PRR22 BARHL2 CNTN1 ALB APOC3 PBLD KMO LBX2 NR2E1 OSR2 AHSG SLC22A9 GGT5 DHRS7B CSRNP1 NFXL1 ICAM5 SLC23A3 ADAM11 SULT1C4 CYP4A11 LBP ASB2 GBA3 HAMP LHX1 ART4 CPB2 LECT2 SERPINB6 APOA2 ACTC1 PKN1 MGAM OTX2 TF ARID2 MYOT ITGB6 PPP1R35 CDH16 DPYS SCRT1 PIK3C2G PPIL2 PFKFB1 SSX5 MEOX2 GABBR2 GATA5 LY6G6F TMEM88 STAP1 MSC TLCD3B GPS2 SOAT2 CIAO3 CLEC4F DAO ADM2 RGS18 CDH15 FREM1 DZIP1 CXXC1 NSG2 APOC4 ICAM4 HKDC1 CELF3 ZNF358 NR0B2 PITX3 YBX3 NEUROG1 SLCO1B3 PRR32 FAM229A MLXIPL LCN2 BARHL1 OLFM3 SCG2 HSF1 HOXA6 HIF1A KRT8 FARP2 ZNF423 STMN3 SERPINA7 RABEP2 FXYD4 HGD PBX3 ASGR2 TREML2 ZDHHC22 ENTPD8 MYL4 FOXA3 STAT5A ELAVL4 INA IDO2 BCL6B HOXC8 HSD17B2 STMN2 SLC16A11 TRPV1 P4HA3 MAPT DEDD2 ALG3 G6PC3 SLC12A5 TMEM119 HNF1B FOXN4 TFB1M AADAC HES2 SOX6 SLC1A6 AQP8 CHRND SEZ6 ZGPAT PHYKPL PGLYRP2 GLYAT GIMAP4 FETUB SLN F11 ETV6 GJB1 UPB1 HOXC5 GRAP2 SYP GNAO1 RAB6B RTP5 TBX5 SIX3 PLA2G1B SYT5 AKAP8L H2BC21 SNRNP70 CAPN11 NFE2L3 ZNF444 ID1 P2RX1 KCNK10 NXF1 PRODH2 IGSF5 CLDN4 IL17RC SREBF1 GBP6 SYNPO2L OXER1 ZNF408 TREH NR3C1 TUBB1 ETS2 ACTA1 KIF5A FEZF2 LTBP2 RXRG CBLN1 KLHL31 GC SLC22A7 COL8A1 PLAC9 DLX3 MUSK GP1BB KREMEN2 AFM MEIS2 TXLNB STMN4 VSTM2B ZNF184 TGIF1 AGT DBX2 TCEA3 SIX1 SERPINA1 PPARA ERLN HMGCS2 UNCX CAPN8 WNT11 ASCC2 PROZ ALX3 DPYSL3 DNER CABP2 ZNF420 UNC79 PALM3 MYEF2 IRF7 JPH3 MYL3 KLKB1 NHLH2 MPO KIF5C TPRA1 IL20RA OTX1 MTFP1 IGFBP1 VNN1 AEBP2 OLFM1 GAP43 RIMS4 NEUROD6 KYNU MYF5 SSC5D VXN SLC38A3 DRAXIN PAX9 EBF1 CARD11 PQBP1 CHRNA1 E4F1 TBR1 REPIN1 NFKB2 HSPA1A HEYL POU3F3 FGA SYNGR3 FCGR2A NDUFS8 ASGR1 HOXA4 CFAP119 RASGRF1 GFI1B ARG1 SLC23A1 CAMP TRIM54 FBXW5 KCNC1 TREM2 SGCG MYRF SPDYC LY6G6D AFP SEC14L4 PPP2R2C RBMX2 EBF4 GATA4 GLB1L3 ECM1 PRR5 SMARCA1 ARID4A SCX B3GNT8 ZBTB33 CCER2 CYP4F2 GYPA VTN GABRG2 MICALL2 ATP8B3 DACH1 IKZF1 KEL SLFN14 THAP9 SNAI2 FCER1G URAD HNF1A MSX2 ASPHD1 CFD MFAP2 NEUROD1 CYP8B1 ZFP36 MYH3 ACTA2 SLC32A1 MFAP4 F10 HPN RELB ASIC1 NAGS HPX IRF3 ETV3 PPP1R3A SLC17A1 ADCYAP1 ZNF414 ELAVL3 CIRSR TBX10 MCOLN2 INSM1 NR1H4 SLC17A6 GPR26 RETN IRF8 EEF1A2 RFXANK SLC17A3 HBP1 ZNF207 NDRG4 ZBTB47 LRG1 KRT4 NPAS1 SLC17A2 TPM1 NCAN HSF2 PORCN GP9 ZNF397 PITX1 RFX7 TNMD MASP2 VSTM2A CELF5 EVL TONSL TNNC2 E2F4 CYB561A3 HAL GOLT1A IGSF23 FGFBP3 HNF4A CLASP2 OXT GSTA1 HAAO COX6A2 MYBPH MAPK8IP2 PATZ1 SALL3 ASCL2 CCN3 ZNF382 ERF HSD17B14 TSKS ADAMTSL4 ADTRP F5 GBP4 C8B HOXC6 KRTCAP2 DISP2 SOX9 FAAH ZNF787 REST ZFP36L1 KLF7 IRF6 WNK4 GYPB PLA2G12B A1BG TCF25 TBX15 IYD SPTA1 ACAN LIPC ADAM33 WNT7A ENO2 ZNF484 SMPX HAO2 TP53 RAB17 SRRM4 TUBB3 ITIH2 NEFL KLB MYL6B NDUFAF3 HSPB2

Column: 41598_2021_82156_MOESM2_ESM.xlsx-Tab2-Unnamed_1
Caption: of sequencing throughput and mapping rates per sample and tissue is reported in Tables **S1**  Supplementary Table
Genes (141): DPYSL3 STMN4 TNNT3 MEIS2 SERPINA1 MYBPH AP3B2 SMPX MYL4 ELAVL2 ADCYAP1 PLXNA4 PTPRR CCN3 SCN10A SNCG COL17A1 CRLF1 NSG2 EEF1A2 KRT4 KRT8 MSX1 GNAO1 RIMS2 STMN2 APCDD1 SPOCK2 SYP KIF5A CXCL14 OLFM1 SGCG SRPK3 ELAVL4 CORO2A NEFL ASIC1 GRM4 MAPK8IP2 VAT1L TNNT2 EBF1 KRT17 TFAP2B JSRP1 ADAM33 SYT5 ADAM11 TNNT1 EDNRA CNTN1 PCSK1N DNAJC6 TRPV1 CELF3 CKM FZD10 TAC1 ISLR2 ALX3 HSPA1A MSX2 TNNI1 SSC5D CD47 THBS2 PITX3 TMEM132C MAP1B COX6A2 NTRK1 MYL9 TUBB3 ARHGAP36 L1CAM CDH15 CASQ2 FGF13 MAST1 MYOG MYL7 RTN1 NCAN ACTA2 FREM1 ATP1A3 CHGB CLASP2 CKB CNTN2 CHRNG INA CSRP3 SYNGR3 TNNI2 KIF1A P2RX3 DNER MAPT MOXD1 GABBR2 RBM3 ADAMTSL4 MYL11 KRT15 TPM1 HSPA12A APOA2 ASB2 MAPK10 STMN3 NEFM HOXD13 ABCA2 SEZ6L2 KERA KCNE5 NRN1 LTBP2 ACTA1 NDRG4 RAPSN TNNC1 ACTG2 SMPD3 KRT5 PRR5 RAB6B PRPH GAP43 CDKN1A KIF5C PRR32 MYL6B PLPPR2 TNNC2 HSPB2 SCN7A KRT19 PITX2

Column: 41598_2021_82156_MOESM2_ESM.xlsx-Tab3-Unnamed_1
Caption: of sequencing throughput and mapping rates per sample and tissue is reported in Tables **S1**  Supplementary Table
Genes (76): TNNC2 MYL2 HOXD8 HOXC10 MYBPC1 MYL3 CASQ2 OSR2 MYOZ2 TRIM55 TXLNB MYOD1 DKK2 CHRND DPT CHRNA1 MYPN HOXD11 SIX1 MYL1 PRR32 HOXD10 MYF5 CSRP3 KERA MEOX1 HOXA11 ITGB6 KLHL31 SCX PITX1 HSPB3 SLN ACAN HOXC6 MYOG MUSK ACTA1 HOXC8 PPP1R3A OSTN COX6A2 TRIM54 SMYD1 CHRNG MYBPH UNC45B SYNPO2L MYOT CKM PGAM2 ATP1B4 TBX15 MKX TBX4 MYH15 TNNT2 MFAP5 MYOZ3 MAP3K7CL GSC KREMEN2 TBX5 LMOD3 TNNC1 GDF5 TNNI1 OLFML2A CAV3 PRRX1 SMPX TNMD PAX1 HOXA10 TNFAIP6 TMEM119

Column: 41598_2021_82156_MOESM2_ESM.xlsx-Tab5-Unnamed_1
Caption: of sequencing throughput and mapping rates per sample and tissue is reported in Tables **S1**  Supplementary Table
Genes (115): TBX15 ZNF277 NEUROG1 REPIN1 IRF7 IKZF2 ZNF500 HSF2 HINFP HIC2 ZNF367 ZNF691 GATA6 ZBTB33 ZNF81 ATOH8 ETS2 RELB CEBPE SREBF1 MYEF2 NR3C1 BHLHE41 SMAD4 GBX2 ZXDC FOXO6 THRA ZNF219 GATAD2A ELK3 TBX6 BARHL2 MZF1 IRF3 TGIF1 HIF1A THAP9 MEOX2 UNCX RFX7 ZBTB35 ZNF268 ZNF326 NR1D2 ASCL1 APOL3 ZNF444 LHX3 BCL6B HES2 TFB1M ZNF404 MGA ZGPAT NFXL1 ZNF382 E2F4 MYSM1 ZNF521 SP5 TEAD3 FEZF2 THRB SREBF2 SLC2A4RG DZIP1 ZNF641 YY1 LHX5 CREBRF IRF6 BATF2 AEBP2 IRX6 CAMTA2 ZNF507 ZNF786 ETV3 PBX3 HOXA10 ARID2 ZNF341 FOXM1 GON4L ZNF639 SNAI2 PIAS4 ERF REST NFATC2 LYL1 TEAD2 MYBL1 ZNF76 ZNF580 ZBTB7C PRDM5 BARHL1 PAX2 E2F1 NFYB ZFP36L1 HBP1 NR1H3 ZHX3 BACH2 ZBTB21 TCF25 SOX6 RCOR3 FOXB1 OLIG1 TAX1BP1 ZNF527
